Gene lists read by software from the paper's tables and supplementary files (Rummagene). Names were converted to human gene symbols, whatever the organism studied; row order is not kept.

Genes (199): A2M ABCA2 ABCA3 ABCA4 ABCA5 ABCA9 ABCB11 ABCB4 ABCB5 ABCB6 ABCC1 ABCC10 ABCC11 ABCC12 ABCC2 ABCC3 ABCC4 ABCC5 ABCC6 ABCD1 ABCD3 ABCD4 ABCF1 ABCG2 ABCG8 ABHD2 ACACA ACACB ACADS ACKR1 ACKR2 ACKR3 ACKR4 ACLY ACSL3 ACSL4 ACSL5 ACTA2 ACTB ACTR1B ACTR2 ACTR3B ACVR1B ACVR1C ACVR2A ADAM17 ADAM23 ADAMTS1 ADAR ADGRB1 ADIPOQ ADIPOR1 ADIPOR2 ADM ADORA2A ADORA2B ADRA1A ADRA1B ADRA1D ADRA2A ADRA2B ADRA2C AFF1 AGER AGFG1 AGGF1 AGT AHNAK AHNAK2 AHR AHRR AICDA AIFM1 AIMP2 AK1 AK2 AK3 AKAP1 AKR1B1 AKR1C3 AKT1 AKT1S1 AKT2 AKT3 ALAS1 ALB ALCAM ALDH1A1 ALDH1A3 ALDH2 ALDH4A1 ALDOC ALK ALKBH2 ALKBH3 ALPL AMER1 AMFR AMH AMOT ANAPC2 ANG ANGPT1 ANGPT2 ANGPTL1 ANGPTL4 ANKRD37 ANLN ANPEP ANXA1 ANXA2 ANXA3 ANXA8 AP2B1 APAF1 APBB1 APC APCS APEX1 APEX2 APH1B APOC2 APOC4 APOL3 APP APPBP2 AQP1 AQP2 AQP4 AQP7 AQP9 AR ARAF AREG ARHGAP44 ARHGEF16 ARID1A ARID1B ARID2 ARMC1 ARNT ARNT2 ASB13 ASB9 ASNS ASPM ASXL1 ATAD2 ATF1 ATF2 ATF4 ATF6 ATF6B ATG12 ATG13 ATG16L1 ATG3 ATG5 ATG7 ATM ATP5F1A ATP5MC1 ATP5PB ATP6V0C ATP6V1G2 ATP7A ATP7B ATR ATRX ATXN1 ATXN3 AURKA AURKB AURKC AXIN1 AXIN2 AXL B3GNT8 BAD BAG1 BAG2 BAG3 BAG4 BAG5 BAIAP3 COQ8A DDX5 EEF1G GAPDH NUCLEOLIN OAZ1 PPIA RPL38 RPL6 RPS7 SLC25A3 SOD1 TBP YWHAZ
Column: 41416_2023_2550_MOESM1_ESM.xlsx-Table_S2-Suplementry_Tale_S2_HTG_EDgeSeq_Oncology_Biomarker_Panel

Genes (199): BAK1 BAMBI BAP1 BATF BAX BBC3 BBS4 BCAR1 BCAT1 BCCIP BCL10 BCL2 BCL2A1 BCL2L1 BCL2L10 BCL2L11 BCL2L2 BCL3 BCL6 BCOR BCR BDNF BECN1 BFAR BHLHE40 BID BIK BIRC2 BIRC3 BIRC5 BIRC6 BIRC7 BLM BLVRA BMF BMI1 BMP1 BMP2 BMP4 BMP5 BMP6 BMP7 BMP8A BMP8B BMPR1B BNIP2 BNIP3 BNIP3L BOC BOD1 BOK BRAF BRCA1 BRCA2 BRIP1 BTC BTG1 BTG2 BTG3 BTK BTRC BUB1 BUB1B C1QA C1S C1orf159 C3 C3AR1 C5 C5AR1 CA12 CA9 CACNA1C CACNA1D CACNA1E CACNA1G CACNA1H CACNA2D1 CACNA2D2 CACNA2D3 CACNA2D4 CACNB2 CACNB3 CACNB4 CACNG1 CACNG4 CACNG6 CACYBP CAD CADM1 CALD1 CALM1 CALML3 CALML5 CALML6 CALR CAMK2B CAMK2N1 CAMKK1 CAMKK2 CAPN1 CAPN2 CAPN3 CAPN5 CAPN6 CAPN7 CAPNS1 CARD11 CARM1 CASP1 CASP10 CASP12 CASP14 CASP2 CASP3 CASP4 CASP5 CASP6 CASP7 CASP8 CASP8AP2 CASP9 CAV1 CAV2 CBL CBLC CBX3 CBX5 CCL1 CCL11 CCL13 CCL14 CCL15 CCL16 CCL17 CCL18 CCL19 CCL2 CCL20 CCL21 CCL22 CCL23 CCL24 CCL25 CCL26 CCL27 CCL28 CCL3 CCL4 CCL5 CCL7 CCL8 CCNA1 CCNA2 CCNB1 CCNB2 CCNB3 CCNC CCND1 CCND2 CCND3 CCNE1 CCNE2 CCNF CCNG1 CCNG2 CCNH CCNO CCNT1 CCR1 CCR10 CCR2 CCR3 CCR4 CCR5 CCR6 CCR7 CCR8 CCR9 CCRL2 CCS CCT2 CCT3 CCT4 CCT5 CCT6A CCT6B CCT7 CD14 CD160 CD163 CD19 CD2 DNAAF19 FAAP20 FAAP24 HROB INAVA KYAT3
Column: 41416_2023_2550_MOESM1_ESM.xlsx-Table_S2-Unnamed_1

Genes (200): CCN2 CD209 CD22 CD24 CD27 CD274 CD276 CD28 CD33 CD34 CD38 CD3D CD4 CD40 CD40LG CD44 CD47 CD5 CD52 CD55 CD59 CD63 CD68 CD70 CD74 CD79A CD80 CD83 CD86 CD8A CDC14A CDC14B CDC16 CDC20 CDC25A CDC25B CDC25C CDC34 CDC42 CDC42BPA CDC6 CDC7 CDCA7 CDH1 CDH13 CDH15 CDH2 CDH3 CDH5 CDK1 CDK16 CDK2 CDK4 CDK5 CDK5R1 CDK5RAP1 CDK6 CDK7 CDK8 CDK9 CDKL5 CDKN1A CDKN1B CDKN1C CDKN2A CDKN2B CDKN2C CDKN2D CDKN3 CDON CDX2 CEACAM3 CEACAM5 CEACAM7 CEBPA CEBPB CEBPD CEBPE CELSR2 CENPF CENPN CEP55 CES1 CES2 CFLAR CFTR CHAD CHD1 CHD7 CHDH CHEK1 CHEK2 CHGA CHI3L1 CHI3L2 CHMP4B CHPT1 CHRNA1 CHRNB1 CHSY1 CHUK CIC CIDEA CIDEB CIRBP CITED2 CKB CKLF CKMT1A CKMT2 CKS1B CKS2 CLCA2 CLCF1 CLDN3 CLIC1 CLIC3 CMC2 CMKLR1 CMTM1 CMTM2 CMTM3 CMTM4 CNIH4 CNOT3 CNPY1 CNPY2 CNPY3 CNPY4 CNTF CNTFR COL11A1 COL11A2 COL17A1 COL18A1 COL1A1 COL1A2 COL27A1 COL2A1 COL3A1 COL4A2 COL4A3 COL4A4 COL4A5 COL4A6 COL5A1 COL5A2 COL6A6 COL9A3 COMMD4 COMP COPS5 COX5A COX7B CP CPT1A CPT1B CPT1C CPT2 CRADD CREB1 CREB3L1 CREB3L3 CREB3L4 CREB5 CREBBP CRK CRLF2 CRLS1 CRP CRTAC1 CRTC2 CRY1 CRYAA CRYAB CSDE1 CSF1 CSF1R CSF2 CSF3 CSF3R CSNK1A1 CSNK1E CSNK2A1 CSNK2B CST6 CSTB CTLA4 CTNNA1 CTNNB1 CTNNBIP1 CTNND2 CTPS1 CTSA CTSB CTSC CTSD CTSH CTSL TMEM121B
Column: 41416_2023_2550_MOESM1_ESM.xlsx-Table_S2-Unnamed_2

Genes (200): CCN1 CTSS CTSV CUL2 CUL3 CX3CL1 CX3CR1 CXADR CXCL1 CXCL10 CXCL11 CXCL12 CXCL13 CXCL14 CXCL16 CXCL2 CXCL3 CXCL5 CXCL6 CXCL8 CXCL9 CXCR1 CXCR2 CXCR3 CXCR4 CXCR5 CXCR6 CXXC4 CXXC5 CYBA CYBB CYCS CYLD CYP19A1 CYP1A1 CYP1A2 CYP1B1 CYP2A6 CYP2B6 CYP2C19 CYP2C8 CYP2C9 CYP2D6 CYP2U1 CYP3A4 CYP3A5 CYP4A22 CYP4V2 CYP7A1 DAAM1 DAB2 DAB2IP DACH1 DAPK1 DAPL1 DAXX DBI DCK DDB2 DDIT3 DDIT4 DDR1 DDX10 DDX17 DDX39B DDX59 DEFB1 DEGS1 DENND4A DEPDC1 DES DESI1 DFFA DHCR24 DHH DHX58 DIABLO DIAPH3 DICER1 DISP1 DISP2 DKC1 DKK1 DKK2 DKK3 DKK4 DLC1 DLGAP5 DLK1 DLL1 DLL3 DLL4 DMC1 DMD DNAJA1 DNAJA2 DNAJA3 DNAJA4 DNAJB1 DNAJB11 DNAJB12 DNAJB13 DNAJB14 DNAJB2 DNAJB5 DNAJB6 DNAJB7 DNAJB8 DNAJB9 DNAJC1 DNAJC10 DNAJC11 DNAJC12 DNAJC13 DNAJC14 DNAJC15 DNAJC16 DNAJC17 DNAJC18 DNAJC21 DNAJC22 DNAJC3 DNAJC4 DNAJC5 DNAJC5B DNAJC5G DNAJC6 DNAJC7 DNAJC8 DNAJC9 DNMT1 DNMT3A DNTT DPPA2 DPPA3 DPPA4 DPPA5 DPYSL4 DSC2 DSG3 DSP DST DTX1 DTX3 DTX4 DUSP1 DUSP10 DUSP2 DUSP4 DUSP5 DUSP6 DUSP8 DVL1 DVL2 E2F1 E2F3 E2F5 EAF2 EBAG9 EBF4 ECI2 ECT2 EDA2R EDIL3 EDN1 EEF2K EFNA1 EFNA2 EFNA3 EFNA5 EFNB1 EFNB2 EGF EGFR EGLN1 EGLN2 EGR1 EGR3 EI24 EIF2AK2 EIF4A1 EIF4B EIF4E EIF4EBP1 EIF4G1 EIF5B EIF6 ELAVL1 ELK1 ELL2 ELMO1 EML4 EMP1 EMP3 EN2 ENDOD1 ENDOG ENG ENO1 RIGI
Column: 41416_2023_2550_MOESM1_ESM.xlsx-Table_S2-Unnamed_3

Genes (188): CEP43 ENTPD1 EOMES EP300 EPCAM EPGN EPHA2 EPHB4 EPO EPOR EPS8 ERBB2 ERBB3 ERBB4 ERCC1 ERCC2 ERCC3 ERCC4 ERCC5 ERCC6 ERCC8 EREG ERG ERO1A ERRFI1 ESM1 ESR1 ESR2 ESRRB ETFA ETS1 ETS2 ETV1 ETV2 ETV4 ETV5 ETV7 EVL EXO1 EXOC3 EXOSC8 EXT1 EYA1 EZH2 EZR F10 F11R F2 F2R F3 F8 FABP1 FABP4 FABP7 FADD FAF1 FAM117B FAM133A FAM162A FANCA FANCB FANCC FANCE FANCF FANCG FANCL FAS FASLG FASN FAT4 FBN1 FBP1 FBXO5 FBXW11 FBXW7 FCER2 FCGR1A FEM1B FEN1 FES FGF1 FGF10 FGF11 FGF12 FGF13 FGF14 FGF16 FGF17 FGF18 FGF19 FGF2 FGF20 FGF21 FGF22 FGF23 FGF3 FGF4 FGF5 FGF6 FGF7 FGF8 FGF9 FGFBP1 FGFR1 FGFR2 FGFR3 FGFR4 FGFRL1 FGL2 FHIT FKBP1A FKBP5 FKBP8 FLII FLNA FLNC FLOT2 FLRT1 FLRT2 FLRT3 FLT1 FLT3 FLT3LG FLT4 FMO3 FMO5 FN1 FOS FOSL1 FOXA1 FOXA2 FOXC1 FOXC2 FOXD3 FOXE1 FOXI1 FOXL2 FOXO1 FOXO3 FOXO4 FOXP1 FOXP3 FOXRED1 FPR1 FRMD6 FRS2 FRS3 FRZB FST FTH1 FUBP1 FUS FUT8 FYN FZD1 FZD10 FZD2 FZD3 FZD4 FZD5 FZD6 FZD7 FZD8 FZD9 GAA GAB1 GABBR2 GADD45A GADD45B GADD45G GAL GALNT3 GALNT5 GAMT GAS1 GAS6 GATA1 GATA2 GATA3 GATA4 GATA5 GATA6 GBE1 OTULINL PIMREG PRXL2A SACK1B VEGFD
Column: 41416_2023_2550_MOESM1_ESM.xlsx-Table_S2-Unnamed_4

Genes (200): ADGRG6 GBP1 GBP2 GBP7 GCLC GCLM GDAP1 GDF3 GDF6 GEMIN2 GFAP GFRA1 GGH GHR GJA1 GLI1 GLI2 GLI3 GLIS3 GLUD1 GLUL GM2A GML GMPS GNA11 GNAI3 GNAQ GNAS GNAZ GNG11 GNG12 GNG4 GNG7 GNGT1 GNGT2 GNL3 GNLY GPAM GPAT2 GPC4 GPD2 GPER1 GPI GPNMB GPR160 GPR17 GPR180 GPSM2 GRB10 GRB2 GREM1 GRIA3 GRIN1 GRIN2A GRIN2B GRN GRP GSC GSK3A GSK3B GSN GSR GSTA2 GSTM1 GSTM3 GSTP1 GTF2H3 GTSE1 GUCY1A1 GUK1 GYS1 GYS2 GZMA GZMB GZMH H2AX H3-3A H3-5 H3C10 HAND1 HAVCR2 HBEGF HDAC1 HDAC10 HDAC11 HDAC2 HDAC3 HDAC4 HDAC5 HDAC6 HDAC7 HDAC8 HECTD4 HELLS HERC3 HERPUD1 HES1 HES5 HEY1 HEY2 HEYL HGF HHAT HHEX HHIP HIC1 HIF1A HIF1AN HIF3A HJURP HK2 HLA-A HLA-B HLA-E HMGA1 HMGA2 HMGB1 HMGB2 HMGB3 HMGCR HMGCS2 HMGXB3 HMOX1 HNF1A HNF1B HNF4A HNRNPA1 HNRNPA2B1 HNRNPU HOXA10 HOXA11 HOXA9 HOXB13 HOXD1 HPGD HPN HPSE HRAS HRK HSD17B12 HSD17B4 HSF1 HSF2 HSF4 HSP90AA1 HSP90B1 HSPA12A HSPA14 HSPA1A HSPA1B HSPA1L HSPA2 HSPA4 HSPA4L HSPA5 HSPA6 HSPA8 HSPA9 HSPB1 HSPB2 HSPB3 HSPB6 HSPB7 HSPB8 HSPBAP1 HSPD1 HSPE1 HSPH1 HTT HUS1 IBSP ICAM1 ICOS ID1 ID2 ID3 ID4 IDH1 IDH2 IDO1 IDO2 IER3 IFI27 IFIT2 IFNA2 IFNA5 IFNAR1 IFNB1 IFNG IFNGR1 IFNL3 IFNW1 IFRD1 IFT52 IGF1 IGF1R IGF2 IGF2R IGFBP1 IGFBP2
Column: 41416_2023_2550_MOESM1_ESM.xlsx-Table_S2-Unnamed_5

Genes (199): CNMD IGFBP3 IGFBP4 IGFBP5 IGFBP6 IGFBP7 IHH IKBKB IKBKG IL10 IL10RA IL10RB IL11 IL11RA IL12A IL12B IL12RB2 IL13 IL13RA2 IL15 IL16 IL17A IL17F IL17RB IL17RD IL18 IL19 IL1A IL1B IL1R1 IL1R2 IL1RAP IL1RN IL2 IL20 IL20RA IL20RB IL21 IL22 IL22RA1 IL22RA2 IL23A IL23R IL24 IL27 IL2RA IL2RB IL2RG IL3 IL33 IL3RA IL4 IL4R IL5 IL5RA IL6 IL6R IL6ST IL7 IL7R IL9 ILK INHBA INHBB INPP5J INS INSR INTS7 IRAK1 IRAK2 IRAK3 IRF1 IRF2 IRF3 IRF4 IRF5 IRF6 IRF7 IRF8 IRF9 IRGM IRS1 IRS2 ISG15 ISL1 ITGA2 ITGA3 ITGA4 ITGA5 ITGA6 ITGA7 ITGA8 ITGA9 ITGAM ITGAV ITGB1 ITGB2 ITGB3 ITGB4 ITGB6 ITGB7 ITGB8 ITLN2 ITM2A ITPKB JAG1 JAG2 JAK1 JAK2 JAK3 JMJD1C JMJD6 JPH3 JUN JUNB JUND KAT2B KAT5 KATNBL1 KCND2 KCNIP1 KCNK5 KCTD11 KDM1A KDM3A KDM3B KDM4B KDM5B KDM5C KDM6A KDM7A KDR KEAP1 KIF14 KIF2C KIF3A KIF3B KIF5B KIT KITLG KL KLB KLF12 KLF17 KLF4 KLHDC10 KLK1 KLK2 KLK3 KLK4 KLK5 KLRB1 KLRD1 KLRG1 KMT2B KMT2C KMT2D KNG1 KNTC1 KPNA2 KRAS KREMEN1 KRT13 KRT14 KRT16 KRT17 KRT18 KRT19 KRT5 KRT6A KRT7 KRT8 KSR1 L1CAM LAG3 LAMA1 LAMA3 LAMA5 LAMB3 LAMB4 LAMC2 LAMC3 LAMP5 LAMTOR3 LAT LATS1 LATS2 LCN1 LCN2 LEF1 LEFTY1 LEFTY2 LEP LEPR LETMD1 LFNG LGALS1 LGALS3 LIF
Column: 41416_2023_2550_MOESM1_ESM.xlsx-Table_S2-Unnamed_6

Genes (197): AFDN IRAG2 LIFR LIG1 LIG3 LIG4 LIN28A LIN28B LIN9 LIPA LIPE LMO2 LOX LOXL1 LPCAT1 LPL LRG1 LRIG1 LRP12 LRP1B LRP2 LRP5 LRP6 LRRFIP2 LRRK2 LTA LTA4H LTB LTBP1 LTBR LTF LTN1 LY96 LYN LYVE1 LYZ MACC1 MAD2L1 MADCAM1 MADD MAF MAFF MAG MAGEA1 MAGEA11 MAGEA2 MAGEA4 MAGEB1 MAGEB2 MAGEB3 MAGEC1 MAGEC2 MAGED1 MAGED2 MAGEE1 MAGEF1 MAGEL2 MALT1 MAML1 MAML2 MAOA MAOB MAP1B MAP1LC3A MAP2K1 MAP2K2 MAP2K3 MAP2K4 MAP2K5 MAP2K6 MAP2K7 MAP3K1 MAP3K12 MAP3K13 MAP3K14 MAP3K2 MAP3K3 MAP3K4 MAP3K5 MAP3K8 MAP4K1 MAP7D1 MAPK1 MAPK10 MAPK11 MAPK12 MAPK13 MAPK14 MAPK3 MAPK6 MAPK7 MAPK8 MAPK8IP2 MAPK9 MAPKAPK2 MAPKAPK3 MAPKAPK5 MAPRE2 MAPT MAT2A MAX MAZ MBL2 MCCC1 MCL1 MCM2 MCM3 MCM4 MCM5 MCM6 MCM7 MDC1 MDK MDM2 MDM4 MECOM MED1 MED12 MED23 MED24 MEF2C MEIS1 MELK MEN1 MERTK MESP1 MET MFNG MGA MGAT4A MGMT MGST1 MIA MIF MIXL1 MKI67 MKNK1 MLF1 MLH1 MLH3 MLLT3 MLPH MLYCD MME MMP11 MMP14 MMP2 MMP3 MMP7 MMP9 MMS19 MNAT1 MOB1B MOS MPG MPL MPO MRE11 MRPL13 MS4A1 MSH2 MSH3 MSH4 MSH5 MSH6 MSI1 MSL2 MSN MSR1 MST1 MST1R MSTN MT1A MT1X MT2A MTA1 MTCP1 MTDH MTFP1 MTHFD1 MTMR2 MTOR MTSS1 MUC1 MUTYH MVP MX1 MXI1 MYB MYBL1 MYBL2 MYC MYCL MYCN MYD88 MYLIP OGA
Column: 41416_2023_2550_MOESM1_ESM.xlsx-Table_S2-Unnamed_7

Genes (197): ASPNAT BEX3 MYOD1 NAB2 NAIP NAMPT NANOG NAP1L1 NASP NAT1 NAT2 NAV2 NBN NCAM1 NCAPD3 NCK2 NCOA1 NCOA2 NCOA3 NCOA4 NCOR1 NCOR2 NDC80 NDRG1 NEIL1 NEIL2 NEIL3 NEK2 NES NF1 NF2 NFAT5 NFATC1 NFATC3 NFATC4 NFE2L2 NFE2L3 NFKB1 NFKB2 NFKBIA NFKBIE NFKBIZ NGF NGFR NKD1 NKX2-1 NKX2-5 NKX3-1 NLK NLRP3 NME1 NME7 NMU NNMT NOD1 NOD2 NODAL NOG NOL3 NOLC1 NOS2 NOS3 NOTCH1 NOTCH2 NOTCH4 NOX1 NOX4 NPC1 NPM1 NPM2 NPPB NPR1 NQO1 NR0B1 NR0B2 NR1H3 NR1H4 NR1I2 NR3C1 NR4A1 NR4A3 NR5A2 NR6A1 NRAS NRG1 NRG2 NRG3 NRG4 NRIP1 NRP1 NRP2 NSD1 NT5E NTF3 NTHL1 NTN3 NTRK1 NTRK2 NUDT13 NUF2 NUMB NUMBL NUP62 NUPR1 NUSAP1 OAS1 OASL OCLN ODC1 OGG1 OLIG2 OLR1 OMD OPCML ORC6 ORM1 ORM2 OSM OTX2 P4HA1 P4HB PA2G4 PABPC1 PAF1 PAG1 PAICS PAK1 PAK1IP1 PAK3 PAK5 PALB2 PARK7 PARP1 PARP2 PARP3 PARP4 PAX3 PAX5 PAX6 PAX8 PBRM1 PBX1 PBX3 PCK1 PCNA PCNX1 PCOLCE PCSK6 PDCD1 PDCD1LG2 PDGFA PDGFB PDGFC PDGFD PDGFRA PDGFRB PDIA4 PDK1 PDK2 PDLIM7 PDPK1 PDPN PDZK1 PECAM1 PELP1 PER1 PEX12 PF4 PF4V1 PFDN1 PFDN2 PFKFB1 PFKFB2 PFKFB3 PFKFB4 PFKL PGC PGF PGR PHB1 PHB2 PHF6 PHGDH PIAS1 PIAS2 PIAS3 PIAS4 PIDD1 PIK3C2A PIK3C3 PIK3CA PIK3CB PIK3CD PIK3CG PIK3R1 PIK3R2 PIK3R3
Column: 41416_2023_2550_MOESM1_ESM.xlsx-Table_S2-Unnamed_8

Genes (199): DISP3 PIK3R5 PIM1 PIM2 PIM3 PIN1 PINX1 PIR PITRM1 PITX2 PKM PKMYT1 PKP1 PLA1A PLA2G10 PLA2G2A PLA2G3 PLA2G4A PLA2G4C PLA2G4E PLA2G4F PLA2G5 PLAT PLAU PLAUR PLCB1 PLCB4 PLCE1 PLCG1 PLCG2 PLD1 PLEK2 PLG PLK1 PLK2 PLK3 PLK4 PLPP1 PLPP3 PMAIP1 PMEPA1 PML PMS1 PMS2 PNKP PNPLA2 POLB POLD1 POLD2 POLD3 POLD4 POLE2 POLL POLR2D POLR2H POLR2J PORCN POU5F1 PPARD PPARG PPARGC1A PPARGC1B PPAT PPBP PPIB PPID PPM1D PPP1R15A PPP2CA PPP2CB PPP2R1A PPP2R1B PPP2R2B PPP2R2C PPP3CA PPP3CB PPP3CC PPP3R1 PPP3R2 PRAME PRC1 PRDM1 PRDM14 PRDM2 PRDX6 PRF1 PRICKLE1 PRKAA1 PRKAA2 PRKAB1 PRKAB2 PRKACA PRKACB PRKACG PRKAG1 PRKAG2 PRKAG3 PRKAR1A PRKAR1B PRKAR2A PRKAR2B PRKCA PRKCB PRKCD PRKCE PRKCG PRKCZ PRKDC PRKG1 PRKX PRL PRLR PRMT1 PRMT6 PRMT8 PROK1 PROK2 PROM1 PRR15L PSG2 PSIP1 PSMD2 PSMD7 PSMG1 PSRC1 PTCH1 PTCH2 PTCHD1 PTCHD3 PTCRA PTDSS1 PTEN PTGR1 PTGS1 PTGS2 PTHLH PTK2 PTN PTP4A1 PTPA PTPN1 PTPN11 PTPN5 PTPRC PTPRR PTTG1 PTTG2 PUS1 PVR PYCARD PYCR1 PYGL QDPR QSOX2 RAB23 RAB25 RAB27B RAB4A RAB6B RAC1 RAC2 RAC3 RACGAP1 RAD1 RAD17 RAD18 RAD21 RAD23A RAD23B RAD50 RAD51 RAD51B RAD51C RAD51D RAD52 RAD54L RAD9A RAF1 RAG1 RALA RAMP1 RAMP2 RAMP3 RAP1A RARA RARB RASA1 RASA4 RASAL1 RASD1 RASGRF1 RASGRF2 RASGRP1 RASGRP2 RASSF1 RASSF7 RB1 RB1CC1 RBBP8
Column: 41416_2023_2550_MOESM1_ESM.xlsx-Table_S2-Unnamed_9

Genes (200): RBL1 RBL2 RBM10 RBP1 RBPJ RBPMS2 RBX1 RECQL5 REL RELA RELB RELN REST RET RFC1 RFC3 RFC4 RGS2 RHEB RHOA RHOB RHOU RIF1 RIN1 RIPK1 RIPK2 RIPK3 RIT1 RND2 RNF149 RNF4 RNF43 RNH1 RORC ROS1 RPA1 RPA3 RPL13 RPL35 RPL5 RPRM RPS4X RPS6KA1 RPS6KA5 RPS6KA6 RPS6KB1 RPS6KB2 RPTOR RRAS2 RRM1 RRM2 RRM2B RSPO1 RSPO2 RTN1 RTN4RL1 RUNDC1 RUNX1 RUNX1T1 RUNX2 RUNX3 RUVBL1 RXRG S100A2 S100A4 S100A6 S100A7A S100A8 S100B S1PR1 SACS SAFB SALL4 SAP30 SAV1 SCAPER SCN1A SCN3A SCUBE1 SCUBE2 SEC14L2 SEC22C SEC61G SELE SELENOM SENP1 SERPINA3 SERPINA9 SERPINB2 SERPINB5 SERPINC1 SERPINE1 SERPINF1 SERPINH1 SERTAD1 SETBP1 SETD2 SF3A1 SF3B1 SF3B5 SFN SFRP1 SFRP2 SFRP4 SGK1 SGK2 SH2B1 SH3PXD2A SHC1 SHC2 SHC3 SHC4 SHH SHMT1 SIAH1 SIL1 SIN3A SIN3B SIRT1 SIRT2 SIRT3 SIRT4 SIX1 SKP2 SLA SLAMF7 SLC10A1 SLC10A2 SLC11A1 SLC15A1 SLC15A2 SLC16A1 SLC16A2 SLC16A3 SLC19A1 SLC19A2 SLC19A3 SLC22A1 SLC22A2 SLC22A3 SLC22A6 SLC22A7 SLC22A8 SLC22A9 SLC25A13 SLC25A4 SLC26A2 SLC27A4 SLC28A1 SLC28A2 SLC28A3 SLC29A1 SLC29A2 SLC2A1 SLC2A13 SLC2A14 SLC2A2 SLC2A3 SLC2A4 SLC31A1 SLC38A2 SLC38A5 SLC39A6 SLC3A1 SLC3A2 SLC45A3 SLC5A1 SLC5A3 SLC5A4 SLC7A11 SLC7A5 SLC7A6 SLC7A7 SLC7A8 SLC7A9 SLCO1A2 SLCO1B1 SLCO1B3 SLCO2A1 SLCO2B1 SLCO3A1 SLCO4A1 SLIT2 SLK SMAD1 SMAD2 SMAD3 SMAD4 SMAD5 SMAD7 SMAD9 SMARCA4 SMARCB1 SMC1A SMC1B SMC3 SMC4 SMO SMPDL3B SMS
Column: 41416_2023_2550_MOESM1_ESM.xlsx-Table_S2-Unnamed_10

Genes (199): CRIPTO MACO1 SMUG1 SNAI1 SNAI2 SNAI3 SNCA SNRPB SOCS1 SOCS2 SOCS3 SOCS4 SOCS5 SOD2 SORBS1 SORD SORT1 SOS1 SOS2 SOST SOX10 SOX15 SOX17 SOX2 SOX3 SOX7 SOX9 SP1 SPARC SPATA2 SPC25 SPDEF SPEF1 SPHK1 SPI1 SPINK1 SPINK5 SPOP SPP1 SPRY1 SPRY2 SPRY4 SQSTM1 SRA1 SRC SREBF1 SRF SRM SRSF1 SRSF2 SSX1 STAB1 STAG2 STAM STAT1 STAT2 STAT3 STAT4 STAT5A STAT5B STAT6 STC1 STC2 STEAP1 STEAP4 STK11 STK3 STK32A STK36 STK39 STMN1 STRADA STRADB STUB1 STX11 STX1A SUFU SULT1A1 SULT1B1 SULT2A1 SUMO1 SUSD3 SUV39H2 SWAP70 SYCP2 SYK SYNCRIP SYP TADA3 TAGLN TAL1 TAP1 TAP2 TAT TBK1 TBL1X TBL1XR1 TBL1Y TBX21 TBX3 TBXT TCF3 TCF4 TCF7 TCF7L1 TCL1A TCL1B TCP1 TDG TEK TEP1 TERF1 TERF2IP TERT TESC TET2 TFDP1 TFDP2 TFF1 TFF3 TFPI2 TGFA TGFB1 TGFB2 TGFB3 TGFBI TGFBR1 TGFBR2 THAP11 THBS1 THBS2 THBS4 THEM4 THPO THY1 TIAM1 TICAM1 TIE1 TIFA TIMP1 TIMP2 TIMP3 TINF2 TIPARP TIRAP TK1 TLR1 TLR2 TLR3 TLR4 TLR5 TLR6 TLR7 TLR8 TLR9 TLX1 TMEFF1 TMEM116 TMEM123 TMEM132A TMEM45A TMEM45B TMEM74B TMPRSS2 TMSB10 TNC TNF TNFAIP2 TNFAIP3 TNFRSF10A TNFRSF10B TNFRSF10C TNFRSF10D TNFRSF11B TNFRSF12A TNFRSF14 TNFRSF17 TNFRSF1B TNFRSF21 TNFRSF25 TNFRSF4 TNFRSF8 TNFRSF9 TNFSF10 TNFSF11 TNFSF13B TNFSF14 TNFSF15 TNFSF8 TNFSF9 TNKS TNKS2 TNN TNNC2 TNNI2 TNNI3 TNR TNXB TOLLIP
Column: 41416_2023_2550_MOESM1_ESM.xlsx-Table_S2-Unnamed_11

Genes (159): ATP23 ATP5MK CCN4 CCN5 MAP3K20 NSD2 NSD3 TOMM40 TOP1 TOP2A TOP2B TOP3A TOP3B TOR1A TP53 TP53AIP1 TP53BP2 TP53I3 TP63 TP73 TPD52 TPI1 TPO TPX2 TRADD TRAF2 TRAF3 TRAF6 TRAF7 TREX1 TRIB1 TRIM28 TRIM72 TRIP13 TRIP4 TRRAP TSC1 TSC2 TSC22D1 TSC22D3 TSHR TSLP TSPAN13 TSPAN14 TSPAN7 TSPYL5 TTC9 TTF1 TTK TUBB3 TWIST1 TWIST2 TXN TXNIP TXNL1 TXNL4B TXNRD1 TYK2 TYMP TYMS U2AF1 UBB UBE2C UBE2I UBE2T UBE2Z UBE3A UBXN2A UGT1A1 UGT1A4 UGT1A6 UGT2B7 ULK1 UNG UQCRFS1 USF1 USF2 UTF1 UTY VAMP8 VANGL2 VAPA VASH1 VCAM1 VCAN VDAC1 VDAC2 VDR VEGFA VEGFB VEGFC VGLL4 VHL VIPR1 VPS13A VSNL1 VTCN1 WASL WEE1 WIF1 WIPI1 WNT1 WNT10A WNT10B WNT11 WNT16 WNT2 WNT2B WNT3 WNT3A WNT4 WNT5A WNT5B WNT6 WNT7A WNT7B WNT8A WNT8B WNT9A WNT9B WT1 WWC1 WWOX XAB2 XBP1 XCL1 XCL2 XCR1 XIAP XPA XPC XRCC1 XRCC2 XRCC3 XRCC4 XRCC5 XRCC6 YAP1 YBX3 YWHAH YY1 ZBTB10 ZBTB16 ZBTB32 ZEB1 ZEB2 ZFP36L1 ZFP42 ZFX ZHX2 ZIC1 ZIC2 ZNF189 ZNF385B ZNF420 ZNF502 ZNF552 ZNF589 ZNF805
Column: 41416_2023_2550_MOESM1_ESM.xlsx-Table_S2-Unnamed_12

Genes (6): AHRR COL5A2 FABP4 HMGCS2 ITGA5 WNT9B
Column: 41416_2023_2550_MOESM1_ESM.xlsx-Table_S3-Supplementary_Table_S3_Antibody_information

Genes (232): ABCC11 ABCC12 ABCC6 ABCG2 ABCG8 ADAM23 ADRA1A ADRA2B AHNAK2 AHRR AICDA ALK ANXA2 APCS AURKC BCL6 BMP5 BMP8A C1QA CACNA1C CACNA1D CACNA1H CACNG6 CALML3 CAMK2B CCL8 CD52 CD68 CDX2 CEACAM7 CHAD CHI3L2 CKMT1A CKMT2 CNMD CNPY1 COL11A2 COL2A1 COL5A1 COL5A2 CRP CRYAA CSF3 CTSS CXCL11 CXCL5 CXCR4 CYP1A1 CYP1A2 CYP2B6 CYP2C19 DHH DISP2 DISP3 DKK4 DLK1 DLL3 DNAJB1 DNAJC5B DPPA2 DPPA3 DPPA4 DSG3 EGF EN2 EPO ESR2 ESRRB EYA1 FABP4 FABP7 FAM133A FGF19 FGF21 FGF23 FGF3 FGF6 FGFR4 FKBP5 FLRT1 FMO3 FN1 FOXI1 FOXL2 FZD9 GATA4 GATA5 GDF3 GLI1 GPR17 GREM1 GSTA2 GSTM3 GYS2 HES5 HHIP HMGCS2 HNF1B HNF4A HOXA10 HOXA11 HOXA9 HSPA1A HSPA1B HSPA2 IFIT2 IFNA5 IFNW1 IGFBP1 IL12RB2 IL19 IL24 IL3 IL7R IRF8 IRGM ISG15 ITGA5 ITLN2 KCNIP1 KLB KLF17 KLK2 KLK3 KLK4 KNG1 KRT13 KRT7 LCN1 LEFTY2 LIN28A LIPE LMO2 LOX LRP1B LTA LYZ MAGEA1 MAGEA2 MAGEC1 MAGEC2 MAGEL2 MBL2 MPL MPO MSTN MX1 MYCL MYCN NODAL NPM1 NPM2 NPPB NR1H4 NR1I2 OLIG2 OPCML ORM2 PCSK6 PFKFB1 PLA2G4E PLA2G4F PLG PMEPA1 PPP1R15A PPP2R2B PRKACG PRKAG3 PRKCB PRL PROM1 PSG2 PTCH2 PTPN5 RAD54L RND2 RPA3 RPRM RSPO2 RTN4RL1 RXRG S100A7A S100A8 SACK1B SCN1A SERPINA9 SFRP2 SGK2 SHC3 SLA SLC10A1 SLC10A2 SLC15A1 SLC22A2 SLC22A7 SLC22A8 SLC22A9 SLC2A14 SLC2A4 SLC3A1 SLC7A9 SOST SOX3 SSX1 TBXT TFF3 THBS2 THPO TLX1 TMEM45B TNC TNFSF15 TNNC2 TNR TP53AIP1 TP63 TP73 TREX1 TSLP TYMP UGT1A1 UGT1A6 VCAN WIF1 WNT16 WNT2B WNT3A WNT8A WNT8B WNT9B XCL1 ZBTB32
Column: 41416_2023_2550_MOESM1_ESM.xlsx-Table_S5-Supplementary_Table_S5_Differentially_expressed_genes_in_primary_and_recurrent_HGSOC_samples; 41416_2023_2550_MOESM1_ESM.xlsx-Table_S6-Supplementary_Table_S6_Results_from_the_Kaplan-Meier-Plotter_analysis_Screening

Genes (37): ADAM23 ADRA2B AHRR CALML3 CHI3L2 CNMD COL11A2 COL5A1 COL5A2 CYP1A2 CYP2B6 DNAJC5B FABP4 FABP7 FLRT1 FN1 FOXI1 GREM1 HMGCS2 HSPA2 ITGA5 KLK4 KRT7 LOX MAGEL2 NR1I2 PFKFB1 PRKAG3 SERPINA9 SFRP2 SLC10A2 SLC22A7 SLC7A9 THBS2 TNR VCAN WNT9B
Column: 41416_2023_2550_MOESM1_ESM.xlsx-Table_S7-Supplementary_Table_S7_Results_from_the_Kaplan-Meier-Plotter_analysis_for_OS_and_PFS

Genes (23): ADAM23 AHRR CNMD COL5A1 COL5A2 CYP2B6 DNAJC5B FABP4 FN1 GREM1 HMGCS2 HSPA2 ITGA5 KLK4 KRT7 LOX MAGEL2 PRKAG3 SERPINA9 SFRP2 THBS2 VCAN WNT9B
Column: 41416_2023_2550_MOESM1_ESM.xlsx-Table_S8-Supplementary_Table_S8_Genes_with_a_significant_prognostic_impact_in_the_Kaplan-Meier-Plotter_analysis

Genes (6): COL5A2 FABP4 HMGCS2 ITGA5 SFRP2 WNT9B
Column: 41416_2023_2550_MOESM1_ESM.xlsx-Table_S9-Supplementary_Table_S9_Distribution_of_protein_expression_in_paired_primary_and_recurrent_tumors

Genes (6): AHRR COL5A2 FABP4 HMGCS2 ITGA5 SFRP2
Column: 41416_2023_2550_MOESM1_ESM.xlsx-Table_S10-Supplementary_Table_S10_Correlations_of_protein_expression_with_clinical_or_histological_parameters; 41416_2023_2550_MOESM1_ESM.xlsx-Table_S11-SupplementaryTable_S11_Prognostic_impact_of_the_analysed_markers

Paper: PMC11014847
